Paper: PMC8208779
Source: Rummagene, which extracts columns of genes from supplementary tables. Genes are given as human symbols even where the study used another organism, and not in the table's order.

Column: ACEL-20-e13384-s001.docx-0-Gene_NCBI
Caption: Figure **S1**  Supplementary Material  Click here for additional data file
Genes (21): CLU, NME8, BIN1, SORL1, ABCA7, CASS4, CD2AP, PTK2B, KANSL1, CR1, MEF2C, CELF1, INPP5D, PICALM, EPHA1, FERMT2, ZCWPW1, TREM2, HS3ST1, ECHDC3, MS4A6A
